Source: Rummagene, which extracts columns of genes from supplementary tables. Genes are given as human symbols even where the study used another organism, and not in the table's order.

Genes (5): IL17A CHI3L1 C5AR2 NKTR HAPLN1
Column: ol-18-01-0776.nxml--Gene_name
Caption: enrichment analysis of six DEGs found to have a 4-fold change in their expression (**Table II**)  GO enrichment analysis of six differentially expressed genesNKTRPLGLB1/PLGLB2CHI3L1IL17AC5AR2HAPLN1

Paper: PMC6546979
